Paper: PMC13563654
Source: Rummagene, which extracts columns of genes from supplementary tables. Genes are given as human symbols even where the study used another organism, and not in the table's order.

Column: Table4.xlsx-Sheet1-Table_S4_CYBB-related_STRING_interaction_scores_and_evidence_types
Genes (17): ABCA1, ACADM, ACTA2, AEBP1, BCAT2, CDKN1C, CPT1A, CTSF, CYBB, DAPK1, H2AC25, ITK, JUN, KDM5B, MAPK3, RAC1, SERPINA1

Column: Table4.xlsx-Sheet1-Unnamed_1
Genes (18): ACADM, ACTA2, AEBP1, BCAT2, CPT1A, CYBB, DAPK1, H2AC25, ITK, JUN, KDM5B, MAPK3, PLCB1, PPIF, RAC1, SERPINA1, TGM2, VASP

Column: Table1.xlsx-Table_S1-Table_S1_Berberine_target_genes_from_five_drug_target_databases
Genes (690): ABCA1, ABCB1, ABCC1, ABCC8, ABCG2, ABL1, ABO, ACACA, ACACB, ACADM, ACAN, ACHE, ACOX1, ACP1, ACTA2, ADA, ADAM17, ADAM33, ADH1C, ADH5, ADIPOQ, ADK, ADORA2A, ADORA3, ADRA2B, ADRA2C, AEBP1, AGER, AGPAT2, AHR, AKR1B1, AKR1C1, AKR1C2, AKR1C3, AKT1, AKT2, ALB, ALOX5AP, AMER1, AMY2A, ANGPTL2, ANXA5, AOC3, APAF1, APOA2, APP, APRT, AQP4, AR, ARL5A, ATF3, ATF6, ATIC, ATR, AURKA, AURKB, AURKC, BACE1, BAX, BBC3, BCAP31, BCAT2, BCHE, BCL2, BCL2L1, BCL2L11, BCL2L2, BECN1, BGLAP, BHMT, BID, BIRC2, BIRC3, BIRC5, BIRC6, BIRC7, BMP2, BNIP3, BNIP3L, BSG, CA2, CAMKK2, CASP1, CASP3, CASP4, CASP7, CASP8, CASP9, CAT, CBFB, CBL, CBS, CCDC25, CCL19, CCL2, CCL5, CCNA1, CCNA2, CCNB1, CCNC, CCND1, CCND2, CCNE1, CCNT1, CD36, CD69, CDC42, CDCA8, CDH1, CDH2, CDK1, CDK2, CDK4, CDK6, CDK8, CDK9, CDKN1A, CDKN1B, CDKN1C, CDKN2B, CEBPA, CEBPB, CENPA, CFD, CFLAR, CHEK1, CHEK2, CHRM1, CHRM4, CHUK, CLIP2, CMA1, CNR2, COL10A1, COL1A1, COL2A1, CORT, CPT1A, CRABP2, CREB1, CREBBP, CRP, CSF1R, CSN1S1, CTNNA1, CTNNB1, CTSB, CTSD, CTSF, CTSG, CTSK, CTSL, CTSS, CXCL8, CYBA, CYBB, CYCS, CYP11B1, CYP11B2, CYP17A1, CYP19A1, CYP1A1, CYP1A2, CYP2A6, CYP2C8, CYP2C9, CYP2D6, CYP2E1, CYP2J2, CYP3A4, DAPK1, DAXX, DCK, DCPS, DDIT3, DHFR, DHODH, DIABLO, DICER1, DKK1, DNM1L, DNMT1, DNMT3B, DOT1L, DPEP1, DPP4, DRD1, DRD2, DRD3, DRD4, DTYMK, DUSP6, DUT, DUX4, DZIP3, EDN1, EDNRA, EFNB2, EGF, EGFR, EGR1, EIF2AK3, EIF4E, EIF4EBP1, ELANE, ENDOG, EP300, EPHB4, EPHX2, ERBB2, ERBB4, ESR1, ESRRA, ESRRG, EXOC7, EZR, F10, F2, F3, FABP3, FABP4, FABP6, FABP7, FAS, FASLG, FASN, FBN1, FDPS, FECH, FGFR1, FGG, FKBP1A, FKBP1B, FKBP3, FN1, FOLH1, FOS, FOXO1, FOXO3, FSHB, FUNDC1, GABRA1, GABRA2, GABRA3, GABRA5, GABRB3, GABRG2, GADD45A, GATA2, GATA3, GC, GCK, GCKR, GCLC, GCLM, GDF15, GDF5, GFAP, GJA1, GMPR, GPI, GPT, GPX1, GRIA1, GRK2, GRK3, GRK5, GRM5, GSK3A, GSK3B, GSR, GSTA1, GSTA3, GSTM1, GSTM2, GSTP1, GSTT2B, H2AC11, H2AC12, H2AC14, H2AC15, H2AC17, H2AC18, H2AC25, H2AC4, H2AC6, H2AC8, H2AX, H2BC11, H2BC12, H2BC13, H2BC14, H2BC15, H2BC17, H2BC4, H2BC5, H2BC6, H2BC7, H2BC8, H2BC9, H2BW2, H3-3A, H3-4, H3C1, H3C10, H3C12, H3C2, H3C4, H3C7, H3C8, H4C14, H4C2, H4C3, H4C8, H4C9, HADH, HAT1, HCK, HDAC1, HDAC2, HDAC5, HDAC8, HDAC9, HDC, HGF, HIF1A, HIF3A, HINT1, HMGB1, HMGCR, HMOX1, HNF1A, HNF4A, HNF4G, HNMT, HNRNPD, HPGD, HPRT1, HRAS, HSD11B1, HSD17B1, HSP90AA1, HSPA5, HSPA8, HSPG2, HTR1A, HTR2B, HTR3A, HYOU1, ICAM1, ID1, IDH3A, IFNG, IGF1, IGF1R, IGF2BP3, IKBKB, IL10, IL1B, IL2, IL23A, IL2RA, IL4, IL6, IMPDH2, INCENP, INS, INSR, IRS1, ITGA1, ITK, JAK2, JAK3, JUN, JUNB, KAT2B, KCNH2, KCNH6, KCNJ11, KDM1A, KDM4A, KDM5B, KDM6A, KDM6B, KDR, KEAP1, KHSRP, KIF11, KIT, KMT5A, KPNA4, LCK, LCN2, LDLR, LEP, LHB, LIG1, LIPE, LPL, LRRK2, LSR, LTA4H, MAOB, MAP1LC3B, MAP2K1, MAP3K5, MAP4K4, MAPK1, MAPK10, MAPK14, MAPK3, MAPK8, MAPKAPK2, MAPT, MCL1, MCM2, MDH2, MET, MKNK1, MLC1, MME, MMP1, MMP12, MMP13, MMP14, MMP2, MMP3, MMP8, MMP9, MPO, MSR1, MT-CO2, MTAP, MTHFD1, MTOR, MTTP, MYC, MYLK3, NAMPT, NCF1, NCF2, NDUFS4, NDUFS6, NFE2L2, NFKB1, NFKBIA, NGF, NLRP3, NME1, NMNAT1, NOS2, NOS3, NPY5R, NQO1, NQO2, NR1H2, NR1H3, NR1H4, NR1I2, NR1I3, NR3C1, NR3C2, NSD2, NT5M, NTRK1, OAT, ODC1, OLR1, OMD, OTC, P2RX7, PAH, PAPSS1, PARP1, PARP10, PARP2, PCK1, PCSK9, PDCD4, PDE3B, PDE4B, PDE4D, PDE5A, PDK2, PDPK1, PECR, PGF, PGR, PIK3C3, PIK3CA, PIK3CB, PIK3CD, PIK3CG, PIK3R1, PIM1, PIM2, PKD1, PLA2G2A, PLA2G6, PLAU, PLCB1, PLCB3, PLCB4, PLCG1, PLIN2, PLK1, PNMT, POLE2, PON1, POU2F2, PPARA, PPARD, PPARG, PPARGC1A, PPIA, PPIF, PPP1CC, PPP5C, PREP, PRF1, PRG4, PRKAA1, PRKAA2, PRKAB1, PRKACA, PRKCA, PRKCD, PRKCE, PRKCQ, PRL, PRMT1, PRMT2, PRMT5, PRMT6, PRMT7, PRMT8, PROCR, PTEN, PTGES, PTGS2, PTK2, PTPA, PTPN1, PTPN11, PYGL, QPCT, RAB5A, RAC1, RAC2, RAD51, RAD52, RAP2A, RARA, RARB, RARG, RASA1, RBP4, RELA, REN, RET, RFK, RLN1, ROCK1, ROCK2, RORA, RPS27, RPS6, RPS6KB1, RRM1, RRM2, RUNX2, RXRA, RXRB, S100A9, SAE1, SARM1, SAT1, SCAP, SCARB1, SCD, SDS, SEC14L2, SELE, SENP8, SERPINA1, SERPINE1, SETD1B, SETD2, SETD3, SETD5, SETD6, SETD7, SETDB1, SETDB2, SHBG, SHC1, SI, SIGMAR1, SIRT1, SIRT2, SIRT3, SLC1A3, SLC22A1, SLC22A2, SLC22A3, SLC27A5, SLC2A1, SLC2A4, SLC6A19, SLC6A4, SLC9A3, SMAD2, SMAD3, SMAD4, SMYD3, SOCS1, SOD1, SOD2, SORD, SOX9, SP7, SPARC, SPP1, SPR, SQSTM1, SRC, SREBF1, SRPK2, STAR, STAT1, STAT3, STK11, STS, SULT1E1, SULT2A1, SULT2B1, TAP1, TAS2R38, TBXAS1, TEK, TERT, TGFB1, TGFBR1, TGM2, TGM3, THRA, THRB, TIMP1, TIMP2, TLR4, TNF, TNFRSF10B, TNFSF11, TOP1, TOP2A, TP53, TPH1, TPSB2, TRAF1, TRAF2, TRAPPC3, TRDMT1, TRIM21, TRPM8, TRPV1, TSTD1, TTPA, TTR, TUG1, TXN, TYMS, UBA2, UBE2A, UBE2B, UCK2, UCP2, USF2, VASP, VCAM1, VDR, VEGFA, VEGFC, VIM, WEE1, XAF1, XBP1, XIAP, XPO1, ZAP70, ZBTB16
